Source: Rummagene, which extracts columns of genes from supplementary tables. Genes are given as human symbols even where the study used another organism, and not in the table's order.

Genes (7): CSDC2, GNA14, LGI2, MMRN1, PDE2A, SELP, STK32B
Column: CMMI2022-2672033.nxml--Gene
Caption: CSDC2, GNA14, LG12, MMRN1, PDE2A, SELP, and STK32 B were screened, as shown in **Table 1**  Genetic parameters in multivariate COX modelCSDC2GNA14LGI2MMRN1PDE2ASELPSTK32B

Paper: PMC9200557
